Paper: PMC3342929
Gene lists read by software from the paper's tables and supplementary files (Rummagene). Names were converted to human gene symbols, whatever the organism studied; row order is not kept.

Column: v1.xml-Table_1-Gene_symbol
Genes (94): AREG BCAR1 BCL2 BMPR2 CASP3 CAV1 CAV2 CDC42 CDKN1A CDKN1B CTNNB1 DIAPH1 DUSP1 DUSP10 DUSP2 DVL2 FAS FGFR4 FLNA FLNB FZD5 FZD8 GADD45A GADD45G GDF15 GHR GNA12 HBEGF HSPA8 ID1 ID3 IFNB1 IFNGR1 IGFBP3 IL15 IL15RA IL1R1 INHBA INHBC JAG1 JAK2 JUN KAT2A LIFR MAP2K5 MAP3K4 MAP3K5 MAP3K8 MAPK8 MAPK9 MAPT MDM2 MKNK1 NFAT5 NOTCH1 NUMB OSMR PAK1 PAK2 PERP PLA2G10 PLA2G12A PMAIP1 PPM1A PPP1CB PPP3CA PPP3R1 PPP5C PTEN RASA2 SERPINE1 SESN1 SESN2 SHISA5 SMAD1 SMAD2 SMAD3 SMAD4 SOCS4 SOCS7 SOS1 SOS2 STAT1 STAT2 STAT3 STK4 TGFA TGFBR2 THBS1 TNFRSF10B TNFRSF1A TP73 WNT5A ZFYVE16
